Paper: PMC7985518
Gene lists read by software from the paper's tables and supplementary files (Rummagene). Names were converted to human gene symbols, whatever the organism studied; row order is not kept.

Column: 41598_2021_86032_MOESM3_ESM.xlsx-Tab_S3-TF
Caption: interferon regulatory factor 5 (IRF5), PPARG, NFE2 and ETS1 (Fig. 4a and Supplementary Table **S3**)  Supplementary Table 3
Genes (22): CENPB CUX1 E2F4 EBF3 ELF4 ELK1 ELK4 ETS1 GLIS3 IRF5 KLF13 KLF4 MITF NFE2 NR1I2 POU4F1 PPARG TBP TBX15 TBX4 TFE3 ZNF41
